Gene lists read by software from the paper's tables and supplementary files (Rummagene). Names were converted to human gene symbols, whatever the organism studied; row order is not kept.

Genes (13): BCOR, CTNNB1, DDX3X, FBXW7, KDM6A, KMT2C, KMT2D, PIK3CA, PRKAR1A, PTCH1, SMARCA4, SMO, TP53
Column: 41467_2021_27889_MOESM9_ESM.xlsx-Medulloblastoma-Supplementary_Table_7_SNV_driver_results_with_univariate_and_multivariate_coefficient_estimates_p-values_and_q-values
Caption: of statistically significant results in Supplementary Data 2, and full results in Supplementary Data 3–**7**  Supplementary Data 7

Genes (673): A1CF, ABI1, ABL1, ABL2, ACSL3, ACSL6, ACVR1, ACVR2A, AFF1, AFF3, AFF4, AKAP9, AKT1, AKT2, AKT3, ALDH2, ALK, AMER1, ANK1, APC, APOBEC3B, AR, ARAF, ARHGAP26, ARHGAP5, ARHGEF10, ARHGEF10L, ARHGEF12, ARID1A, ARID1B, ARID2, ARNT, ASPSCR1, ASXL1, ASXL2, ATF1, ATIC, ATM, ATP1A1, ATP2B3, ATR, ATRX, AXIN1, AXIN2, B2M, BAP1, BARD1, BAX, BAZ1A, BCL10, BCL11A, BCL11B, BCL2, BCL2L12, BCL3, BCL6, BCL7A, BCL9, BCL9L, BCLAF1, BCOR, BCORL1, BCR, BIRC3, BIRC6, BLM, BMP5, BMPR1A, BRAF, BRCA1, BRCA2, BRD3, BRD4, BRIP1, BTG1, BTK, BUB1B, CACNA1D, CALR, CAMTA1, CANT1, CARD11, CARS1, CASP3, CASP8, CASP9, CBFA2T3, CBFB, CBL, CBLB, CBLC, CCDC6, CCNB1IP1, CCNC, CCND1, CCND2, CCND3, CCNE1, CCR4, CCR7, CD209, CD274, CD28, CD74, CD79A, CD79B, CDC73, CDH1, CDH10, CDH11, CDH17, CDK12, CDK4, CDK6, CDKN1A, CDKN1B, CDKN2A, CDKN2C, CDX2, CEBPA, CEP43, CHCHD7, CHD2, CHD4, CHEK2, CHIC2, CHST11, CIC, CIITA, CLIP1, CLP1, CLTC, CLTCL1, CNBD1, CNBP, CNOT3, CNTNAP2, COL1A1, COL2A1, COL3A1, COX6C, CPEB3, CREB3L1, CREB3L2, CREBBP, CRLF2, CRNKL1, CRTC1, CRTC3, CSF1R, CSF3R, CSMD3, CTCF, CTNNA2, CTNNB1, CTNND1, CTNND2, CUL3, CUX1, CXCR4, CYLD, CYP2C8, CYSLTR2, DAXX, DCAF12L2, DCC, DCTN1, DDB2, DDIT3, DDR2, DDX10, DDX3X, DDX5, DDX6, DEK, DGCR8, DICER1, DNAJB1, DNM2, DNMT3A, DROSHA, EBF1, ECT2L, EED, EGFR, EIF1AX, EIF3E, EIF4A2, ELF3, ELF4, ELK4, ELL, ELN, EML4, EP300, EPAS1, EPHA3, EPHA7, EPS15, ERBB2, ERBB3, ERBB4, ERC1, ERCC2, ERCC3, ERCC4, ERCC5, ERG, ESR1, ETNK1, ETV1, ETV4, ETV5, ETV6, EWSR1, EXT1, EXT2, EZH2, EZR, FAM131B, FAM135B, FAM47C, FANCA, FANCC, FANCD2, FANCE, FANCG, FAS, FAT1, FAT3, FAT4, FBLN2, FBXO11, FBXW7, FCGR2B, FCRL4, FEN1, FES, FGFR1, FGFR2, FGFR3, FGFR4, FH, FHIT, FIP1L1, FKBP9, FLCN, FLI1, FLNA, FLT3, FLT4, FNBP1, FOXA1, FOXL2, FOXO1, FOXO3, FOXO4, FOXP1, FOXR1, FSTL3, FUBP1, FUS, GAS7, GATA1, GATA2, GATA3, GLI1, GMPS, GNA11, GNAQ, GNAS, GOLGA5, GOPC, GPC3, GPC5, GPHN, GRIN2A, GRM3, H3-3A, H3-3B, H3C2, H4C9, HERPUD1, HEY1, HIF1A, HIP1, HLA-A, HLF, HMGA2, HNF1A, HNRNPA2B1, HOOK3, HOXA11, HOXA13, HOXA9, HOXC11, HOXC13, HOXD13, HRAS, HSP90AA1, HSP90AB1, ID3, IDH1, IDH2, IGF2BP2, IKBKB, IKZF1, IL2, IL21R, IL6ST, IL7R, IRF4, IRS4, ISX, ITGAV, ITK, JAK1, JAK2, JAK3, JAZF1, JUN, KCNJ5, KDM5A, KDM5C, KDM6A, KDR, KDSR, KEAP1, KIAA1549, KIF5B, KIT, KLF4, KLF6, KLK2, KMT2A, KMT2C, KMT2D, KNSTRN, KRAS, KTN1, LARP4B, LASP1, LATS1, LATS2, LCK, LCP1, LEF1, LIFR, LMNA, LMO1, LMO2, LPP, LRIG3, LRP1B, LSM14A, LZTR1, MACC1, MAF, MAFB, MALT1, MAML2, MAP2K1, MAP2K2, MAP2K4, MAP3K1, MAP3K13, MAPK1, MAX, MDM2, MDM4, MECOM, MED12, MEN1, MET, MGMT, MITF, MLF1, MLH1, MLLT1, MLLT10, MLLT11, MLLT3, MLLT6, MN1, MNX1, MPL, MSH2, MSH6, MSI2, MSN, MTCP1, MTOR, MUC1, MUC16, MUC4, MUTYH, MYB, MYC, MYCL, MYCN, MYD88, MYH11, MYH9, MYO5A, MYOD1, N4BP2, NAB2, NACA, NBEA, NBN, NCKIPSD, NCOA1, NCOA2, NCOA4, NCOR1, NCOR2, NDRG1, NF1, NF2, NFATC2, NFE2L2, NFIB, NFKB2, NIN, NKX2-1, NONO, NOTCH1, NOTCH2, NPM1, NR4A3, NRAS, NRG1, NSD1, NT5C2, NTHL1, NTRK1, NTRK3, NUMA1, NUP214, NUP98, OMD, P2RY8, PABPC1, PAFAH1B2, PALB2, PATZ1, PAX3, PAX5, PAX7, PAX8, PBRM1, PBX1, PCM1, PDCD1LG2, PDE4DIP, PDGFB, PDGFRA, PDGFRB, PER1, PHF6, PHOX2B, PICALM, PIK3CA, PIK3CB, PIK3R1, PIM1, PLAG1, PLCG1, PML, PMS1, PMS2, POLD1, POLE, POLG, POLQ, POT1, POU2AF1, POU5F1, PPARG, PPFIBP1, PPM1D, PPP2R1A, PPP6C, PRCC, PRDM1, PRDM16, PRDM2, PREX2, PRF1, PRKACA, PRKAR1A, PRKCB, PRPF40B, PRRX1, PSIP1, PTCH1, PTEN, PTK6, PTPN11, PTPN13, PTPN6, PTPRB, PTPRC, PTPRD, PTPRK, PTPRT, PWWP2A, QKI, RABEP1, RAC1, RAD17, RAD21, RAD51B, RAF1, RALGDS, RANBP2, RAP1GDS1, RARA, RB1, RBM10, RBM15, RECQL4, REL, RET, RFWD3, RGPD3, RGS7, RHOA, RHOH, RNF213, RNF43, ROBO2, ROS1, RPL10, RPL22, RPL5, RSPO2, RSPO3, RUNX1, RUNX1T1, S100A7, SALL4, SBDS, SDC4, SDHA, SDHAF2, SDHB, SDHC, SDHD, SET, SETBP1, SETD2, SETDB1, SF3B1, SFPQ, SFRP4, SGK1, SH2B3, SH3GL1, SIX1, SIX2, SKI, SLC34A2, SLC45A3, SMAD2, SMAD3, SMAD4, SMARCA4, SMARCB1, SMARCD1, SMARCE1, SMC1A, SMO, SND1, SNX29, SOCS1, SOX2, SOX21, SPEN, SPOP, SRC, SRGAP3, SRSF2, SS18, SS18L1, SSX1, STAG1, STAG2, STAT3, STAT5B, STAT6, STIL, STK11, STRN, SUFU, SUZ12, SYK, TAF15, TAL1, TAL2, TBL1XR1, TBX3, TCEA1, TCF12, TCF3, TCF7L2, TCL1A, TEC, TERT, TET1, TET2, TFE3, TFEB, TFG, TFPT, TFRC, TGFBR2, THRAP3, TLX1, TLX3, TMEM127, TMPRSS2, TNC, TNFAIP3, TNFRSF14, TNFRSF17, TOP1, TP53, TP63, TPM3, TPM4, TPR, TRA, TRAF7, TRIM24, TRIM27, TRIM33, TRIP11, TRRAP, TSC1, TSC2, TSHR, U2AF1, UBR5, USP44, USP6, USP8, VAV1, VHL, VTI1A, WAS, WIF1, WNK2, WRN, WT1, WWTR1, XPA, XPC, XPO1, YWHAE, ZBTB16, ZCCHC8, ZEB1, ZFHX3, ZMYM2, ZMYM3, ZNF331, ZNF384, ZNF429, ZNF479, ZNF521, ZNRF3, ZRSR2
Column: 41467_2021_27889_MOESM9_ESM.xlsx-Melanoma-Supplementary_Table_7_SNV_driver_results_with_univariate_and_multivariate_coefficient_estimates_p-values_and_q-values
Caption: of statistically significant results in Supplementary Data 2, and full results in Supplementary Data 3–**7**  Supplementary Data 7

Genes (546): A1CF, ABI1, ABL1, ABL2, ACSL3, ACSL6, ACVR1, ACVR2A, AFF1, AFF3, AFF4, AKAP9, AKT1, AKT2, AKT3, ALK, AMER1, ANK1, APC, APOBEC3B, AR, ARAF, ARHGAP26, ARHGAP5, ARHGEF10, ARHGEF10L, ARID1A, ARID1B, ARID2, ASXL1, ASXL2, ATF1, ATIC, ATM, ATP1A1, ATP2B3, ATR, ATRX, AXIN1, AXIN2, B2M, BAP1, BARD1, BAZ1A, BCL10, BCL11A, BCL2, BCL3, BCL6, BCL7A, BCL9, BCL9L, BCLAF1, BCOR, BCORL1, BCR, BIRC3, BIRC6, BLM, BMP5, BMPR1A, BRAF, BRCA1, BRCA2, BRD3, BRD4, BRIP1, BTK, BUB1B, CACNA1D, CALR, CAMTA1, CANT1, CARD11, CARS1, CASP8, CASP9, CBFB, CBL, CBLB, CBLC, CCDC6, CCNB1IP1, CCND1, CCND2, CCND3, CCNE1, CD274, CD79A, CD79B, CDC73, CDH1, CDH10, CDH11, CDH17, CDK12, CDK4, CDK6, CDKN1A, CDKN1B, CDKN2A, CDKN2C, CEBPA, CHD2, CHD4, CHEK2, CIC, CLIP1, CLTC, CLTCL1, CNBD1, CNOT3, CNTNAP2, COL1A1, COL2A1, COL3A1, CREB3L1, CREB3L2, CREBBP, CRLF2, CRNKL1, CRTC3, CSF1R, CSF3R, CSMD3, CTCF, CTNNB1, CTNND2, CUL3, CUX1, CXCR4, CYLD, CYSLTR2, DAXX, DCAF12L2, DCC, DCTN1, DDB2, DDIT3, DDR2, DDX3X, DDX5, DDX6, DEK, DICER1, DNAJB1, DNM2, DNMT3A, DROSHA, EED, EGFR, EIF1AX, EIF3E, EIF4A2, ELF3, ELF4, ELN, EML4, EP300, EPAS1, EPHA3, EPHA7, ERBB2, ERBB3, ERBB4, ERC1, ERCC2, ERCC3, ERCC4, ERCC5, ERG, ESR1, ETNK1, ETV1, ETV4, ETV5, ETV6, EWSR1, EXT1, EZH2, EZR, FAM131B, FAM135B, FAM47C, FANCA, FANCC, FANCD2, FANCE, FANCF, FANCG, FAT1, FAT3, FAT4, FBLN2, FBXO11, FBXW7, FCRL4, FEN1, FGFR1, FGFR2, FGFR3, FGFR4, FH, FIP1L1, FLCN, FLT3, FLT4, FOXA1, FOXL2, FOXO1, FOXO3, FOXO4, FOXP1, FUBP1, GATA1, GATA2, GATA3, GLI1, GMPS, GNA11, GNAQ, GNAS, GOLGA5, GOPC, GPC3, GPC5, GPHN, GRIN2A, GRM3, H3-3A, H3-3B, H3C2, HIP1, HLA-A, HLF, HNF1A, HOXA13, HOXC11, HOXC13, HRAS, HSP90AA1, ID3, IDH1, IDH2, IKBKB, IKZF1, IL2, IL21R, IL6ST, IL7R, IRF4, IRS4, ISX, ITGAV, ITK, JAK1, JAK2, JAK3, JUN, KDM5A, KDM5C, KDM6A, KDR, KEAP1, KIAA1549, KIF5B, KIT, KLF4, KLK2, KMT2A, KMT2C, KMT2D, KNSTRN, KRAS, KTN1, LARP4B, LATS1, LATS2, LCK, LEF1, LIFR, LMNA, LMO1, LPP, LRIG3, LRP1B, LZTR1, MACC1, MALT1, MAML2, MAP2K1, MAP2K2, MAP2K4, MAP3K1, MAP3K13, MAPK1, MAX, MDM2, MDM4, MECOM, MED12, MEN1, MET, MITF, MLH1, MLLT1, MLLT10, MLLT3, MLLT6, MN1, MPL, MSH2, MSH6, MSI2, MSN, MTCP1, MTOR, MUC1, MUC16, MUC4, MUTYH, MYB, MYC, MYCL, MYCN, MYD88, MYH11, MYH9, MYO5A, MYOD1, N4BP2, NAB2, NACA, NBEA, NBN, NCOA1, NCOA2, NCOR1, NCOR2, NDRG1, NF1, NF2, NFATC2, NFE2L2, NFKBIE, NIN, NONO, NOTCH1, NOTCH2, NPM1, NR4A3, NRAS, NRG1, NSD1, NTHL1, NTRK1, NTRK3, NUMA1, NUP214, NUP98, OMD, PABPC1, PALB2, PATZ1, PAX3, PAX5, PAX7, PAX8, PBRM1, PCM1, PDCD1LG2, PDE4DIP, PDGFRA, PDGFRB, PER1, PHF6, PHOX2B, PICALM, PIK3CA, PIK3CB, PIK3R1, PIM1, PLCG1, PMS1, PMS2, POLD1, POLE, POLG, POLQ, POT1, POU2AF1, POU5F1, PPARG, PPM1D, PPP2R1A, PPP6C, PRDM1, PRDM2, PREX2, PRF1, PRKACA, PRKAR1A, PRKCB, PRPF40B, PRRX1, PSIP1, PTCH1, PTEN, PTK6, PTPN11, PTPN13, PTPRB, PTPRC, PTPRD, PTPRK, PTPRT, RAC1, RAD17, RAD21, RAD51B, RAF1, RALGDS, RANBP2, RARA, RB1, RBM10, RBM15, RECQL4, REL, RET, RGPD3, RGS7, RHOA, RHOH, RNF213, RNF43, ROBO2, ROS1, RPL22, RPN1, RSPO2, RUNX1, RUNX1T1, SALL4, SBDS, SDHA, SDHAF2, SDHB, SDHC, SDHD, SETBP1, SETD2, SETDB1, SF3B1, SFPQ, SH2B3, SH3GL1, SIRPA, SLC34A2, SLC45A3, SMAD2, SMAD3, SMAD4, SMARCA4, SMARCB1, SMARCD1, SMC1A, SMO, SND1, SNX29, SOCS1, SOX2, SPEN, SPOP, SRC, SRSF2, SS18, SS18L1, STAG1, STAG2, STAT3, STAT5B, STAT6, STIL, STK11, SUFU, SUZ12, SYK, TAL2, TBL1XR1, TBX3, TCEA1, TCF12, TCF3, TCF7L2, TERT, TET1, TET2, TFPT, TFRC, TGFBR2, THRAP3, TMEM127, TMPRSS2, TNC, TNFAIP3, TNFRSF14, TOP1, TP53, TP63, TPR, TRA, TRAF7, TRIM24, TRIM27, TRIM33, TRIP11, TRRAP, TSC1, TSC2, TSHR, U2AF1, UBR5, VAV1, VHL, VTI1A, WAS, WIF1, WNK2, WRN, WT1, WWTR1, XPC, XPO1, YWHAE, ZBTB16, ZCCHC8, ZEB1, ZFHX3, ZMYM2, ZMYM3, ZNF331, ZNF429, ZNF479, ZNF521, ZRSR2
Column: 41467_2021_27889_MOESM9_ESM.xlsx-OvarianCancer-Supplementary_Table_7_SNV_driver_results_with_univariate_and_multivariate_coefficient_estimates_p-values_and_q-values
Caption: of statistically significant results in Supplementary Data 2, and full results in Supplementary Data 3–**7**  Supplementary Data 7

Genes (586): A1CF, ABI1, ABL1, ABL2, ACSL3, ACSL6, ACVR1, ACVR2A, AFF1, AFF3, AFF4, AKAP9, AKT1, AKT2, AKT3, ALDH2, ALK, AMER1, ANK1, APC, APOBEC3B, AR, ARAF, ARHGAP5, ARHGEF10, ARHGEF10L, ARHGEF12, ARID1A, ARID1B, ARID2, ASXL1, ASXL2, ATF1, ATIC, ATM, ATP1A1, ATP2B3, ATR, ATRX, AXIN1, AXIN2, B2M, BAP1, BARD1, BCL10, BCL11A, BCL11B, BCL2, BCL3, BCL6, BCL7A, BCL9, BCL9L, BCLAF1, BCOR, BCORL1, BCR, BIRC3, BIRC6, BLM, BMP5, BMPR1A, BRAF, BRCA1, BRCA2, BRD3, BRD4, BRIP1, BTK, BUB1B, CACNA1D, CALR, CAMTA1, CANT1, CARD11, CASP8, CASP9, CBFA2T3, CBFB, CBL, CBLB, CBLC, CCDC6, CCNB1IP1, CCND1, CCND2, CCND3, CCNE1, CCR4, CCR7, CD209, CD274, CD79A, CD79B, CDC73, CDH1, CDH10, CDH11, CDH17, CDK12, CDK4, CDK6, CDKN1A, CDKN1B, CDKN2A, CDKN2C, CEBPA, CEP43, CHCHD7, CHD2, CHD4, CHEK2, CHST11, CIC, CLIP1, CLTC, CLTCL1, CNBD1, CNBP, CNOT3, CNTNAP2, COL1A1, COL2A1, COL3A1, CPEB3, CREB1, CREB3L1, CREB3L2, CREBBP, CRLF2, CRNKL1, CRTC1, CSF1R, CSF3R, CSMD3, CTCF, CTNNA2, CTNNB1, CTNND1, CTNND2, CUL3, CUX1, CXCR4, CYLD, CYP2C8, CYSLTR2, DAXX, DCAF12L2, DCC, DCTN1, DDB2, DDR2, DDX10, DDX3X, DDX5, DGCR8, DICER1, DNAJB1, DNM2, DNMT3A, DROSHA, ECT2L, EED, EGFR, EIF1AX, EIF4A2, ELF3, ELF4, ELK4, ELL, ELN, EML4, EP300, EPAS1, EPHA3, EPHA7, EPS15, ERBB2, ERBB3, ERBB4, ERC1, ERCC2, ERCC3, ERCC4, ERCC5, ERG, ESR1, ETV1, ETV4, ETV5, ETV6, EWSR1, EXT1, EXT2, EZH2, FAM131B, FAM135B, FAM47C, FANCA, FANCC, FANCD2, FANCG, FAS, FAT1, FAT3, FAT4, FBLN2, FBXO11, FBXW7, FCGR2B, FEN1, FGFR1, FGFR2, FGFR3, FGFR4, FH, FHIT, FIP1L1, FLCN, FLNA, FLT3, FLT4, FNBP1, FOXA1, FOXL2, FOXO1, FOXO3, FOXP1, FSTL3, FUBP1, FUS, GAS7, GATA1, GATA2, GATA3, GLI1, GNA11, GNAQ, GNAS, GOLGA5, GPC3, GPC5, GPHN, GRIN2A, GRM3, H3-3A, H3-3B, H3C2, HERPUD1, HIF1A, HIP1, HLA-A, HNF1A, HOOK3, HOXA13, HOXA9, HOXC11, HOXC13, HOXD13, HRAS, HSP90AA1, HSP90AB1, ID3, IDH1, IDH2, IKBKB, IKZF1, IL2, IL21R, IL6ST, IL7R, IRF4, IRS4, ITGAV, ITK, JAK1, JAK2, JAK3, JAZF1, JUN, KCNJ5, KDM5A, KDM5C, KDM6A, KDR, KDSR, KEAP1, KIAA1549, KIF5B, KIT, KLF4, KLF6, KMT2A, KMT2C, KMT2D, KNSTRN, KRAS, LARP4B, LATS1, LATS2, LCK, LCP1, LEF1, LIFR, LMO1, LPP, LRIG3, LRP1B, LSM14A, LZTR1, MAF, MALT1, MAML2, MAP2K1, MAP2K2, MAP2K4, MAP3K1, MAP3K13, MAPK1, MAX, MDM2, MDM4, MECOM, MED12, MEN1, MET, MITF, MLF1, MLH1, MLLT1, MLLT10, MLLT11, MLLT3, MLLT6, MN1, MPL, MSH2, MSH6, MSI2, MTOR, MUC1, MUC16, MUC4, MUTYH, MYB, MYC, MYCL, MYCN, MYD88, MYH11, MYH9, MYO5A, MYOD1, N4BP2, NACA, NBEA, NBN, NCKIPSD, NCOA2, NCOA4, NCOR1, NCOR2, NF1, NF2, NFATC2, NFE2L2, NFIB, NFKB2, NFKBIE, NIN, NONO, NOTCH1, NOTCH2, NPM1, NR4A3, NRAS, NRG1, NSD1, NT5C2, NTHL1, NTRK1, NTRK3, NUMA1, NUP214, NUP98, OMD, P2RY8, PABPC1, PALB2, PATZ1, PAX5, PAX7, PAX8, PBRM1, PBX1, PCBP1, PCM1, PDCD1LG2, PDE4DIP, PDGFRA, PDGFRB, PER1, PHOX2B, PICALM, PIK3CA, PIK3CB, PIK3R1, PIM1, PLCG1, PML, PMS1, PMS2, POLD1, POLE, POLG, POLQ, POT1, POU2AF1, PPARG, PPFIBP1, PPM1D, PPP2R1A, PPP6C, PRCC, PRDM1, PRDM16, PRDM2, PREX2, PRF1, PRKAR1A, PRKCB, PRPF40B, PSIP1, PTCH1, PTEN, PTPN11, PTPN13, PTPN6, PTPRB, PTPRC, PTPRD, PTPRK, PTPRT, PWWP2A, QKI, RABEP1, RAC1, RAD17, RAD21, RAD51B, RAF1, RALGDS, RANBP2, RAP1GDS1, RARA, RB1, RBM10, RBM15, RECQL4, REL, RET, RFWD3, RGPD3, RGS7, RHOA, RHOH, RNF213, RNF43, ROBO2, ROS1, RPL10, RSPO3, RUNX1, RUNX1T1, S100A7, SALL4, SDC4, SDHA, SDHAF2, SDHB, SDHC, SDHD, SET, SETBP1, SETD2, SETDB1, SF3B1, SFRP4, SH2B3, SIRPA, SIX1, SIX2, SKI, SLC34A2, SLC45A3, SMAD2, SMAD3, SMAD4, SMARCA4, SMARCB1, SMARCD1, SMARCE1, SMC1A, SMO, SND1, SNX29, SOCS1, SOX2, SPEN, SPOP, SRC, SRGAP3, SRSF2, SS18, STAG1, STAG2, STAT3, STAT5B, STAT6, STIL, STK11, STRN, SUFU, SUZ12, SYK, TAF15, TAL2, TBX3, TCF3, TCF7L2, TEC, TERT, TET1, TET2, TFE3, TFG, TGFBR2, THRAP3, TMEM127, TMPRSS2, TNC, TNFAIP3, TNFRSF14, TOP1, TP53, TP63, TPM3, TPR, TRA, TRAF7, TRIM24, TRIM33, TRIP11, TRRAP, TSC1, TSC2, TSHR, U2AF1, UBR5, USP44, USP6, USP8, VAV1, VHL, VTI1A, WIF1, WNK2, WRN, WT1, WWTR1, XPA, XPC, XPO1, YWHAE, ZBTB16, ZCCHC8, ZEB1, ZFHX3, ZMYM2, ZMYM3, ZNF384, ZNF429, ZNF479, ZNF521, ZNRF3, ZRSR2
Column: 41467_2021_27889_MOESM9_ESM.xlsx-PancreaticCancer-Supplementary_Table_7_SNV_driver_results_with_univariate_and_multivariate_coefficient_estimates_p-values_and_q-values
Caption: of statistically significant results in Supplementary Data 2, and full results in Supplementary Data 3–**7**  Supplementary Data 7

Genes (286): ABL1, ACVR1, AKT1, AKT2, AKT3, ALK, AMER1, APC, AR, ARAF, ARID1A, ARID1B, ARID2, ASXL1, ASXL2, ATM, ATR, ATRX, AXIN1, AXIN2, B2M, BAP1, BARD1, BCL10, BCL2, BCL6, BCOR, BIRC3, BLM, BMPR1A, BRAF, BRCA1, BRCA2, BRD4, BRIP1, BTK, CALR, CARD11, CASP8, CBFB, CBL, CCND1, CCND2, CCND3, CCNE1, CD274, CD79A, CD79B, CDC73, CDH1, CDK12, CDK4, CDK6, CDKN1A, CDKN1B, CDKN2A, CDKN2C, CEBPA, CHEK2, CIC, CREBBP, CRLF2, CSF1R, CSF3R, CTCF, CTNNB1, CUL3, CXCR4, CYLD, CYSLTR2, DAXX, DDR2, DICER1, DNAJB1, DNMT3A, DROSHA, EED, EGFR, EIF1AX, EIF4A2, ELF3, EP300, EPAS1, EPHA3, EPHA7, ERBB2, ERBB3, ERBB4, ERCC2, ERCC3, ERCC4, ERCC5, ERG, ESR1, ETV1, ETV6, EZH2, FANCA, FANCC, FAT1, FBXW7, FGFR1, FGFR2, FGFR3, FGFR4, FH, FLCN, FLT3, FLT4, FOXA1, FOXL2, FOXO1, FOXP1, FUBP1, GATA1, GATA2, GATA3, GLI1, GNA11, GNAQ, GNAS, GRIN2A, H3-3A, H3-3B, H3C2, HNF1A, HRAS, ID3, IDH1, IDH2, IKZF1, IL7R, IRF4, JAK1, JAK2, JAK3, JUN, KDM5A, KDM5C, KDM6A, KDR, KEAP1, KIT, KLF4, KMT2A, KMT2C, KMT2D, KNSTRN, KRAS, LATS1, LATS2, LMO1, MALT1, MAP2K1, MAP2K2, MAP2K4, MAP3K1, MAP3K13, MAPK1, MAX, MDM2, MDM4, MED12, MEN1, MET, MITF, MLH1, MPL, MSH2, MSH6, MSI2, MTOR, MUTYH, MYC, MYCL, MYCN, MYD88, MYOD1, NBN, NCOR1, NF1, NF2, NFE2L2, NOTCH1, NOTCH2, NPM1, NRAS, NSD1, NTHL1, NTRK1, NTRK3, PALB2, PAX5, PBRM1, PDCD1LG2, PDGFRA, PDGFRB, PHOX2B, PIK3CA, PIK3CB, PIK3R1, PIM1, PMS1, PMS2, POLD1, POLE, PPARG, PPM1D, PPP2R1A, PPP6C, PRDM1, PREX2, PRKAR1A, PTCH1, PTEN, PTPN11, PTPRD, PTPRT, RAC1, RAD21, RAD51B, RAF1, RARA, RB1, RBM10, RECQL4, REL, RET, RHOA, RNF43, ROS1, RUNX1, SDHA, SDHAF2, SDHB, SDHC, SDHD, SET, SETD2, SF3B1, SH2B3, SMAD2, SMAD3, SMAD4, SMARCA4, SMARCB1, SMARCD1, SMO, SOCS1, SOX2, SPEN, SPOP, SRC, SRSF2, STAG2, STAT3, STAT5B, STK11, SUFU, SUZ12, SYK, TBX3, TCF3, TCF7L2, TERT, TET1, TET2, TGFBR2, TMEM127, TMPRSS2, TNFAIP3, TNFRSF14, TOP1, TP53, TP63, TRAF7, TSC1, TSC2, TSHR, U2AF1, VHL, WT1, WWTR1, XPO1, ZFHX3, ZRSR2
Column: 41467_2021_27889_MOESM9_ESM.xlsx-PancreaticEndocrine-Supplementary_Table_7_SNV_driver_results_with_univariate_and_multivariate_coefficient_estimates_p-values_and_q-values
Caption: of statistically significant results in Supplementary Data 2, and full results in Supplementary Data 3–**7**  Supplementary Data 7

Genes (138): AFF3, AFF4, AKAP9, ALDH2, ALK, ANK1, APC, AR, ARHGEF10, ARHGEF10L, ARHGEF12, ARID2, ARNT, ATF1, ATR, ATRX, BARD1, BCOR, BCR, BIRC3, BIRC6, BRAF, BRCA2, CACNA1D, CAMTA1, CASP3, CCR4, CDC73, CDH1, CDH11, CDKN2A, CDKN2C, CLIP1, CLTC, CLTCL1, CTCF, DCC, DDX3X, DNMT3A, ELF3, EPAS1, EPHA3, ERCC3, ETV1, ETV6, FAM131B, FAM47C, FANCC, FAT1, FAT4, FGFR1, FGFR2, FKBP9, FOXP1, GNA11, HOXD11, HRAS, HSP90AA1, IDH1, IL6ST, ITGAV, JAK2, JUN, KDM5C, KDM6A, KDSR, KIT, LARP4B, LMNA, MALT1, MAP2K1, MED12, MLLT1, MLLT6, MSN, MTOR, MUC1, MUC16, MYH9, MYO5A, NBEA, NBN, NF1, NFE2L2, NIN, NOTCH1, NUMA1, NUP98, OMD, PDE4DIP, PDGFRA, PER1, PHF6, PML, POLE, POLG, PPP6C, PRDM2, PREX2, PRKAR1A, PRKCB, PRPF40B, PTPN13, PTPRD, PTPRK, RALGDS, RANBP2, RET, RFWD3, RNF213, ROBO2, ROS1, RUNX1, RUNX1T1, SALL4, SDHA, SETBP1, SETD2, SMARCA4, SMARCB1, SPEN, STAG2, STAT3, TCF7L2, TP53, TP63, TPR, TRIP11, TRRAP, TSC2, U2AF1, USP6, VAV1, VHL, WNK2, WT1, ZEB1, ZFHX3
Column: 41467_2021_27889_MOESM9_ESM.xlsx-Pheochromocytoma-Supplementary_Table_7_SNV_driver_results_with_univariate_and_multivariate_coefficient_estimates_p-values_and_q-values
Caption: of statistically significant results in Supplementary Data 2, and full results in Supplementary Data 3–**7**  Supplementary Data 7

Genes (5): BRAF, FGFR1, KRAS, NF1, PTPN11
Column: 41467_2021_27889_MOESM9_ESM.xlsx-PilocyticAstrocytoma-Supplementary_Table_7_SNV_driver_results_with_univariate_and_multivariate_coefficient_estimates_p-values_and_q-values
Caption: of statistically significant results in Supplementary Data 2, and full results in Supplementary Data 3–**7**  Supplementary Data 7

Genes (592): A1CF, ABI1, ABL1, ACSL6, ACVR1, ACVR2A, AFF1, AFF3, AKAP9, AKT1, AKT2, AKT3, ALDH2, ALK, AMER1, ANK1, APC, APOBEC3B, AR, ARAF, ARHGAP26, ARHGAP5, ARHGEF10, ARHGEF10L, ARHGEF12, ARID1A, ARID1B, ARID2, ARNT, ASXL1, ASXL2, ATIC, ATM, ATP2B3, ATR, ATRX, AXIN1, AXIN2, B2M, BAP1, BARD1, BAZ1A, BCL10, BCL11A, BCL11B, BCL2, BCL6, BCL9, BCL9L, BCLAF1, BCOR, BCORL1, BCR, BIRC3, BIRC6, BLM, BMP5, BMPR1A, BRAF, BRCA1, BRCA2, BRD3, BRD4, BRIP1, BTG1, BTK, BUB1B, CACNA1D, CALR, CAMTA1, CANT1, CARD11, CARS1, CASP8, CASP9, CBFA2T3, CBFB, CBL, CBLB, CBLC, CCNB1IP1, CCNC, CCND1, CCND2, CCND3, CCNE1, CCR4, CCR7, CD274, CD28, CD79A, CD79B, CDC73, CDH1, CDH10, CDH11, CDH17, CDK12, CDK4, CDK6, CDKN1A, CDKN1B, CDKN2A, CDKN2C, CEBPA, CEP43, CHD2, CHD4, CHEK2, CHIC2, CHST11, CIC, CIITA, CLIP1, CLP1, CLTC, CLTCL1, CNBD1, CNBP, CNOT3, CNTNAP2, COL1A1, COL2A1, COL3A1, CPEB3, CREB1, CREB3L1, CREB3L2, CREBBP, CRLF2, CRNKL1, CRTC1, CSF1R, CSF3R, CSMD3, CTCF, CTNNA2, CTNNB1, CTNND1, CTNND2, CUL3, CUX1, CXCR4, CYLD, CYP2C8, CYSLTR2, DAXX, DCAF12L2, DCC, DCTN1, DDR2, DDX3X, DDX5, DDX6, DEK, DGCR8, DICER1, DNAJB1, DNM2, DNMT3A, DROSHA, EBF1, EED, EGFR, EIF1AX, EIF4A2, ELF3, ELF4, ELN, EML4, EP300, EPAS1, EPHA3, EPHA7, EPS15, ERBB2, ERBB3, ERBB4, ERC1, ERCC2, ERCC3, ERCC4, ERCC5, ERG, ESR1, ETNK1, ETV1, ETV4, ETV5, ETV6, EWSR1, EXT1, EXT2, EZH2, FAM135B, FAM47C, FANCA, FANCC, FANCD2, FANCF, FANCG, FAS, FAT1, FAT3, FAT4, FBLN2, FBXW7, FCRL4, FEN1, FES, FGFR1, FGFR2, FGFR3, FGFR4, FH, FHIT, FIP1L1, FLCN, FLI1, FLNA, FLT3, FLT4, FNBP1, FOXA1, FOXL2, FOXO1, FOXO3, FOXP1, FOXR1, FSTL3, FUBP1, GAS7, GATA1, GATA2, GATA3, GLI1, GNA11, GNAQ, GNAS, GOLGA5, GPC3, GPC5, GPHN, GRIN2A, GRM3, H3-3A, H3-3B, H3C2, HERPUD1, HIF1A, HIP1, HLA-A, HLF, HNF1A, HOOK3, HOXA9, HOXC11, HRAS, HSP90AA1, HSP90AB1, ID3, IDH1, IDH2, IGF2BP2, IKBKB, IKZF1, IL2, IL21R, IL6ST, IL7R, IRF4, IRS4, ISX, ITGAV, ITK, JAK1, JAK2, JAK3, JAZF1, JUN, KCNJ5, KDM5A, KDM5C, KDM6A, KDR, KDSR, KEAP1, KIAA1549, KIF5B, KIT, KLF4, KLK2, KMT2A, KMT2C, KMT2D, KNSTRN, KRAS, KTN1, LARP4B, LASP1, LATS1, LATS2, LCP1, LEF1, LIFR, LMNA, LMO1, LPP, LRIG3, LRP1B, LSM14A, LZTR1, MACC1, MALT1, MAML2, MAP2K1, MAP2K2, MAP2K4, MAP3K1, MAP3K13, MAPK1, MAX, MDM2, MDM4, MECOM, MED12, MEN1, MET, MITF, MLH1, MLLT1, MLLT10, MLLT3, MLLT6, MN1, MNX1, MPL, MSH2, MSH6, MSI2, MSN, MTCP1, MTOR, MUC1, MUC16, MUC4, MUTYH, MYB, MYC, MYCL, MYCN, MYD88, MYH11, MYH9, MYO5A, MYOD1, N4BP2, NAB2, NACA, NBEA, NBN, NCKIPSD, NCOA1, NCOA2, NCOA4, NCOR1, NCOR2, NDRG1, NF1, NF2, NFATC2, NFE2L2, NFIB, NFKBIE, NIN, NKX2-1, NONO, NOTCH1, NOTCH2, NPM1, NR4A3, NRAS, NRG1, NSD1, NT5C2, NTHL1, NTRK1, NTRK3, NUMA1, NUP214, NUP98, OMD, P2RY8, PALB2, PATZ1, PAX3, PAX5, PAX8, PBRM1, PBX1, PCM1, PDCD1LG2, PDE4DIP, PDGFB, PDGFRA, PDGFRB, PER1, PHOX2B, PICALM, PIK3CA, PIK3CB, PIK3R1, PIM1, PLAG1, PLCG1, PML, PMS1, PMS2, POLD1, POLE, POLG, POLQ, PPARG, PPFIBP1, PPM1D, PPP2R1A, PPP6C, PRDM1, PRDM16, PRDM2, PREX2, PRF1, PRKACA, PRKAR1A, PRKCB, PRPF40B, PRRX1, PSIP1, PTCH1, PTEN, PTPN11, PTPN13, PTPRB, PTPRC, PTPRD, PTPRK, PTPRT, QKI, RABEP1, RAC1, RAD17, RAD21, RAD51B, RAF1, RALGDS, RANBP2, RAP1GDS1, RARA, RB1, RBM10, RBM15, RECQL4, REL, RET, RGPD3, RGS7, RHOA, RNF213, RNF43, ROBO2, ROS1, RPL10, RPL5, RPN1, RSPO2, RSPO3, RUNX1, RUNX1T1, SALL4, SDC4, SDHA, SDHAF2, SDHB, SDHC, SDHD, SETBP1, SETD2, SETDB1, SF3B1, SGK1, SH2B3, SH3GL1, SIRPA, SIX1, SIX2, SLC34A2, SMAD2, SMAD3, SMAD4, SMARCA4, SMARCB1, SMARCD1, SMARCE1, SMC1A, SMO, SND1, SNX29, SOCS1, SOX2, SPEN, SPOP, SRC, SRGAP3, SRSF2, SS18, SS18L1, STAG1, STAG2, STAT3, STAT5B, STAT6, STIL, STK11, STRN, SUFU, SUZ12, SYK, TAF15, TAL2, TBL1XR1, TBX3, TCEA1, TCF12, TCF3, TCF7L2, TEC, TERT, TET1, TET2, TFE3, TFG, TFPT, TFRC, TGFBR2, THRAP3, TLX1, TMEM127, TMPRSS2, TNC, TNFAIP3, TNFRSF14, TOP1, TP53, TP63, TPM4, TPR, TRA, TRAF7, TRIM27, TRIM33, TRIP11, TRRAP, TSC1, TSC2, TSHR, U2AF1, UBR5, USP44, USP6, USP8, VAV1, VHL, VTI1A, WAS, WIF1, WNK2, WT1, WWTR1, XPA, XPC, XPO1, ZBTB16, ZEB1, ZFHX3, ZMYM3, ZNF331, ZNF384, ZNF429, ZNF479, ZNF521, ZNRF3, ZRSR2
Column: 41467_2021_27889_MOESM9_ESM.xlsx-ProstateCancer-Supplementary_Table_7_SNV_driver_results_with_univariate_and_multivariate_coefficient_estimates_p-values_and_q-values
Caption: of statistically significant results in Supplementary Data 2, and full results in Supplementary Data 3–**7**  Supplementary Data 7

Genes (474): A1CF, ABL1, ABL2, ACSL3, ACSL6, ACVR1, AFF3, AKAP9, AKT1, AKT2, AKT3, ALDH2, ALK, AMER1, ANK1, APC, APOBEC3B, AR, ARAF, ARHGAP5, ARHGEF10, ARHGEF10L, ARID1A, ARID1B, ARID2, ASXL1, ASXL2, ATM, ATR, ATRX, AXIN1, AXIN2, B2M, BAP1, BARD1, BAZ1A, BCL10, BCL11A, BCL2, BCL2L12, BCL6, BCL7A, BCL9, BCL9L, BCLAF1, BCOR, BCORL1, BCR, BIRC3, BIRC6, BLM, BMP5, BMPR1A, BRAF, BRCA1, BRCA2, BRD3, BRD4, BRIP1, BTK, BUB1B, CACNA1D, CALR, CAMTA1, CARD11, CARS1, CASP8, CBFA2T3, CBFB, CBL, CBLB, CBLC, CCND1, CCND2, CCND3, CCNE1, CCR4, CD209, CD274, CD79A, CD79B, CDC73, CDH1, CDH10, CDH11, CDH17, CDK12, CDK4, CDK6, CDKN1A, CDKN1B, CDKN2A, CDKN2C, CDX2, CEBPA, CEP43, CHD2, CHD4, CHEK2, CHST11, CIC, CIITA, CLTC, CLTCL1, CNBD1, COL1A1, CREBBP, CRLF2, CRNKL1, CSF1R, CSF3R, CSMD3, CTCF, CTNNA2, CTNNB1, CTNND1, CTNND2, CUL3, CUX1, CXCR4, CYLD, CYSLTR2, DAXX, DCAF12L2, DCC, DCTN1, DDB2, DDR2, DDX10, DDX3X, DDX5, DGCR8, DICER1, DNAJB1, DNMT3A, DROSHA, EBF1, EED, EGFR, EIF1AX, EIF4A2, ELF3, ELN, EP300, EPAS1, EPHA3, EPHA7, ERBB2, ERBB3, ERBB4, ERCC2, ERCC3, ERCC4, ERCC5, ERG, ESR1, ETV1, ETV5, ETV6, EWSR1, EZH2, EZR, FAM131B, FAM135B, FAM47C, FANCA, FANCC, FAS, FAT1, FAT3, FAT4, FBXW7, FCGR2B, FES, FGFR1, FGFR2, FGFR3, FGFR4, FH, FKBP9, FLCN, FLI1, FLNA, FLT3, FLT4, FOXA1, FOXL2, FOXO1, FOXO3, FOXO4, FOXP1, FUBP1, GATA1, GATA2, GATA3, GLI1, GNA11, GNAQ, GNAS, GPC5, GRIN2A, GRM3, H3-3A, H3-3B, H3C2, HNF1A, HOOK3, HOXA9, HOXC13, HRAS, HSP90AA1, HSP90AB1, ID3, IDH1, IDH2, IGF2BP2, IKZF1, IL2, IL21R, IL7R, IRF4, IRS4, ITGAV, JAK1, JAK2, JAK3, JUN, KCNJ5, KDM5A, KDM5C, KDM6A, KDR, KEAP1, KIAA1549, KIT, KLF4, KLF6, KMT2A, KMT2C, KMT2D, KNSTRN, KRAS, KTN1, LARP4B, LATS1, LATS2, LCK, LCP1, LIFR, LMO1, LRIG3, LRP1B, LSM14A, MALT1, MAP2K1, MAP2K2, MAP2K4, MAP3K1, MAP3K13, MAPK1, MAX, MDM2, MDM4, MECOM, MED12, MEN1, MET, MITF, MLH1, MN1, MPL, MSH2, MSH6, MSI2, MTOR, MUC1, MUC16, MUTYH, MYB, MYC, MYCL, MYCN, MYD88, MYH11, MYH9, MYO5A, MYOD1, N4BP2, NACA, NBEA, NBN, NCOA1, NCOA4, NCOR1, NCOR2, NF1, NF2, NFATC2, NFE2L2, NFIB, NIN, NOTCH1, NOTCH2, NPM1, NR4A3, NRAS, NSD1, NTHL1, NTRK1, NTRK3, NUMA1, PABPC1, PALB2, PATZ1, PAX5, PBRM1, PCM1, PDCD1LG2, PDE4DIP, PDGFB, PDGFRA, PDGFRB, PER1, PHF6, PHOX2B, PIK3CA, PIK3CB, PIK3R1, PIM1, PLCG1, PML, PMS1, PMS2, POLD1, POLE, POLG, POLQ, POT1, PPARG, PPM1D, PPP2R1A, PPP6C, PRDM1, PRDM16, PRDM2, PREX2, PRKACA, PRKAR1A, PRKCB, PRPF40B, PTCH1, PTEN, PTPN11, PTPRB, PTPRC, PTPRD, PTPRK, PTPRT, QKI, RABEP1, RAC1, RAD17, RAD21, RAD51B, RAF1, RANBP2, RAP1GDS1, RARA, RB1, RBM10, RBM15, RECQL4, REL, RET, RFWD3, RGPD3, RGS7, RHOA, RNF213, RNF43, ROBO2, ROS1, RPL5, RSPO3, RUNX1, RUNX1T1, SDHA, SDHAF2, SDHB, SDHC, SDHD, SET, SETBP1, SETD2, SF3B1, SH2B3, SKI, SLC34A2, SMAD2, SMAD3, SMAD4, SMARCA4, SMARCB1, SMARCD1, SMO, SND1, SNX29, SOCS1, SOX2, SPEN, SPOP, SRC, SRGAP3, SRSF2, SSX1, STAG1, STAG2, STAT3, STAT5B, STIL, STK11, SUFU, SUZ12, SYK, TBX3, TCF12, TCF3, TCF7L2, TEC, TERT, TET1, TET2, TGFBR2, THRAP3, TMEM127, TMPRSS2, TNC, TNFAIP3, TNFRSF14, TOP1, TP53, TP63, TPR, TRA, TRAF7, TRIM27, TRRAP, TSC1, TSC2, TSHR, U2AF1, USP44, USP6, USP8, VAV1, VHL, WIF1, WNK2, WRN, WT1, WWTR1, XPO1, YWHAE, ZBTB16, ZCCHC8, ZEB1, ZFHX3, ZMYM2, ZMYM3, ZNF331, ZNF429, ZNF479, ZNF521, ZRSR2
Column: 41467_2021_27889_MOESM9_ESM.xlsx-Sarcoma-Supplementary_Table_7_SNV_driver_results_with_univariate_and_multivariate_coefficient_estimates_p-values_and_q-values
Caption: of statistically significant results in Supplementary Data 2, and full results in Supplementary Data 3–**7**  Supplementary Data 7

Paper: PMC8752853 (part 4 of 5)
